Gene lists read by software from the paper's tables and supplementary files (Rummagene). Names were converted to human gene symbols, whatever the organism studied; row order is not kept.

Genes (21): AKR1B10, ALDH3A1, ASAH2, BTG2, DPT, GPAT3, GPR155, GSTA1, IL7R, IRF4, LIFR, MZB1, PAIP2B, PIM2, PLAAT2, POU2AF1, SLC60A1, SLC9A4, TENT5C, TMT1A, XYLT2
Column: srep42089.nxml--Symbol
Caption: As a result, the transcriptome analysis identified 21 candidate genes related to hematogenous metastasis (**Table 1**)  Candidate tumor suppressor genes downregulated in gastric cancer tissues of patients with hepatic metastasisLog2GPR155MFSD4HRASLS2SLC9A4ALDH3A1DPTPOU2AF1IRF4ASAH2GSTA1MZB1LIFRAKR1B10PAIP2BPIM2GPAT3XYLT2METTL7AFAM46CIL7RBTG2

Paper: PMC5292715
